Source: Rummagene, which extracts columns of genes from supplementary tables. Genes are given as human symbols even where the study used another organism, and not in the table's order.

Genes (3): PCSK9 PCSK7 PCSK5
Column: mmc7.xlsx-ovary-PC; mmc7.xlsx-prostate-PC; mmc9.xlsx-ovary-PC
Caption: variance in breast, colon, gastric, lung, ovarian, and prostate cancer samples, respectively (Figure 3B, **Supplementary Table 5**)  Supplementary Table 5Principle Component Data for Normal Versus Cancer (in Discovery Set)

Genes (57): COL16A1 CFAP97 CORO1C STMN1 PAM RTN1 ACACB DENR RPL13 PTPRM IRX3 TDRD3 HSPB6 AQP4 LXN GSTM5 ID2 C4A ERG BIRC6 WDTC1 ETAA1 MMP7 SET APP EDA NDRG2 CLIP1 TRAPPC10 SOCS5 TCF3 SLC16A3 ZNF789 AP2A2 DMWD TET2 B3GNT2 CLDN22 IQCK CTBS SNX3 GLRX3 SLU7 EIF5B CEP164 RET CORO2A BGN ANKRD12 C1QB DAZAP2 VASP FOXA2 GJA4 PNRC1 SLC48A1 TOP2A
Column: mmc4.docx-0-Gene_Name
Caption: group of APA events was identified as best first list (BFL) (Supplementary Movie 1, **Supplementary Table 2**)  Supplementary Table 2APA Patterns and Genomic Positions of “Best First List” Genes

Paper: PMC5476451
